Paper: PMC4673902
Source: Rummagene, which extracts columns of genes from supplementary tables. Genes are given as human symbols even where the study used another organism, and not in the table's order.

Column: v1.xml-Table_1-Unnamed_0
Genes (8): KDM4E KDM3A KDM5C CASR PHF8 KDM6B KDM2A EGLN1
